Paper: PMC8252845 (part 46 of 57)
Gene lists read by software from the paper's tables and supplementary files (Rummagene). Names were converted to human gene symbols, whatever the organism studied; row order is not kept.

Column: mmc5.xlsx-TotalGO-Unnamed_540
Caption: Multimedia component 5
Genes (111): RARB, DEK, RERE, H2AX, KLF13, GSTP1, LGR4, TNFSF11, EPHA5, FOXP3, TAB3, SPRY1, BID, SYK, IFNGR1, FBXO8, PSAP, FZD6, AGO1, AKT2, NEDD4L, CLTC, RUNX3, PSIP1, HDAC1, MAP3K9, RBAK, MAP2K7, PPM1D, TRIM24, CREBZF, BCL10, RAD23B, SOX7, PTPN1, SUZ12, DICER1, LGALS9, EZH2, PPM1K, PTK2B, CXCR4, MTSS1, TIA1, ITCH, SPIN1, SDHD, ADAR, DMD, MAP2K3, TGFB2, ERBB4, BMPR1B, TNFSF13, CTNNB1, CYBB, BRD7, SOX5, PTPN14, ITGB1, PLAU, PIM3, CCDC88A, FSCN1, BMP2, GNAI1, IL6, FOXG1, MEF2A, FOXM1, PDE7A, NR1I2, NLK, SOCS3, MARF1, PBX2, BBC3, PICALM, RBL1, BNIP3, BMAL1, UBR5, PTPN11, PCBP1, MRGPRF, NKX3-1, BMP7, FYRD1, AGPAT2, ESR1, NF1, CPEB1, DKK1, ALK, ANP32A, CDC7, SMAD4, LIN28A, BRCA1, UBQLN1, FGFR1, SATB1, SNAI3, BMPR2, RAC1, SNCA, KLF12, SPRY4, DVL1, PAM, DMTF1

Column: mmc5.xlsx-TotalGO-Unnamed_541
Caption: Multimedia component 5
Genes (106): CD44, ST7L, FUT8, DRD1, VEGFC, KSR1, FOXO4, CENPF, CCNE2, PRKG1, CDKN2A, JAK1, DOCK4, HMGA2, BCL2, FOXE1, FOXO3, GATA3, AR, HIF3A, ID1, UPF2, STK4, IFIT2, NLK, PPP1R10, RNF123, LOXL2, ATG7, PRKCE, POU2F1, PTCH1, NKX3-1, TF, FOXC1, TBXA2R, QKI, HOXA9, HAS2, NTN4, TM6SF1, SRC, PBRM1, TRAF6, LIMK1, MYD88, DICER1, CRTC1, FGFR1, FGFR2, AGO4, HMGB1, SMC1A, CXCL10, ARHGAP5, ZNF248, PPP1CC, SECISBP2, CYP19A1, PDGFB, MEF2C, TFEB, NR4A2, RERE, PLAUR, CDC42, PROX1, TNKS2, INPP5D, CCR6, TAB3, KMT5A, BMP1, BCL11A, XRCC5, PRKACB, RAB14, CASP8AP2, SOCS2, CCDC88A, SMARCD1, MGMT, FOSL1, MAPK8, UGT2B17, HNRNPK, ANAPC16, DMTF1, RHOA, TBC1D2, IL6R, TPM1, CTNND1, MAP2K1, AKT1, TAX1BP1, S100A8, ATG4B, IARS1, CARD11, CYP8B1, RAB1A, FOXM1, BMP2, RNF183, IRF7

Column: mmc5.xlsx-TotalGO-Unnamed_542
Caption: Multimedia component 5
Genes (112): EYA1, PURA, HNF4G, MACC1, TNFAIP3, SOX6, HPSE, FOXP3, NFIB, S100A9, BRCA1, DKK1, RAB13, SATB2, DIRAS3, ANG, GRB2, PTPN14, HIF1A, NTRK3, GLI3, ARF4, RAB1B, NR4A3, UHRF1, NR3C2, CREB1, MAP2K3, EPHA2, TCF4, KLF11, SPP1, HSPG2, PTEN, HDAC9, SPDEF, BECN1, TSPYL2, PPP1R10, PTK2, IFT88, BMI1, FOS, ARIH2, TP73, PBRM1, LATS2, EDN1, TRAF7, PTMS, HDAC2, RDX, HRAS, BUB1, POR, POSTN, DNMT3B, ELN, INSIG1, CXCR6, S100PBP, GDF5, FOXN3, BCL11A, BMP1, GSTP1, DTL, IRS2, CCDC88A, ATF6, FOXG1, FOXC1, IL13RA1, SLC11A2, DEK, CXCL12, TET1, MGST2, HSPA1B, PDGFA, PCNA, FANCA, ERN1, MAP3K1, CDKN1A, PTPN11, IL10, HNRNPA1, MECP2, E2F1, CTHRC1, TNF, PROS1, ESR1, NR0B1, H2AX, MAP4K4, ARID1A, DAPK1, KDM3A, DVL1, KMT5A, ZNF611, SMARCD1, CYC1, EPHA5, MED13, TRIM8, CAMK2D, JPH2, TRAF3, RBBP8

Column: mmc5.xlsx-TotalGO-Unnamed_543
Caption: Multimedia component 5
Genes (112): KDM3A, INPP5D, CASR, PTK2, NR2E1, PRKCD, IFI27, ITPR1, CCND3, TNFSF13, ZFPM2, PMEPA1, DET1, TGM2, RBBP4, CASP8, SLC2A4, LGR4, BCL2L1, SETD2, NEO1, IRF4, ACSL4, HOXA1, BCL2, THRB, FOXG1, CAPN6, PRKG1, TNFSF11, YAP1, SMARCD1, HMGB1, SMARCA4, SND1, PROX1, SPP1, SMAD5, MAP4K4, RAD51, ROCK1, BNIP3, MDM4, PAPPA, CCN1, SERPINH1, NEDD4L, TSPAN14, CDK1, MT1M, CCN2, HMGA2, SPRY1, TBC1D2, UBE2C, ONECUT2, AMOT, TRAK1, HNRNPK, RPS7, JAK3, CAMK2G, CDKN1C, ETS1, STAT1, SKI, FLOT2, RBL1, BCL11A, ATR, ATF4, GATA3, IRF7, PAX6, SOX2, ESRRA, MYC, SPRY4, DAXX, DYRK2, SHC1, TAB3, CDKN1A, SPIN1, RUNX3, ANXA1, MPPED2, RASSF2, LIN28A, IKBKB, ERCC2, RND3, BMP7, MTHFR, TGFBR2, AGPAT2, NLK, KLF13, SMAD3, RPTOR, PADI2, RASGRP1, CISH, NFIB, ALCAM, MAP3K14, ZNFX1, ABCA1, GSTP1, FGB, TRIM32, GADD45A

Column: mmc5.xlsx-TotalGO-Unnamed_544
Caption: Multimedia component 5
Genes (111): CD44, HIF1A, TNFSF11, COL5A2, NR0B1, JMY, CDX2, PRMT5, E2F1, EGLN1, LGALS9, ILF3, NCOA1, BMPR1B, HTR3E, DICER1, GLI3, FGFR2, DTL, NEO1, HSPB2, PIK3C2B, ESR2, PRKCZ, NR4A3, FGG, RASSF2, STOML2, PIM1, KBTBD2, ANAPC1, SMARCD1, MYCBP, YWHAG, FOXO4, TCF4, FOXO1, S100A8, ERBB4, SYK, DDIT4, TRADD, MYO1D, RXRA, TET3, ESRRA, MCL1, IFI27, MACC1, RET, FOXN3, LRRFIP1, BDNF, PAM, DKK1, NCAM1, ILK, FURIN, FGFR3, SPRY2, SOCS4, TNIP2, PHLPP2, DEDD, ZFP42, POLE3, RELA, ZEB1, SETD2, PTEN, KMT5A, CSNK1A1, ARF4, CISH, ANXA1, PIK3CG, DAPK3, RPS7, UHRF1, PRKAR1A, TREM2, BAMBI, FRAT1, SIVA1, WT1, ERCC2, INTS6, BRMS1, FOXG1, MASTL, SLC39A8, PLXNB1, BACH1, WDR37, NCOA3, MAP3K1, RDX, CRTC1, IRF4, GATA3, MAP4K4, TLE4, SLC26A3, RPL11, ATR, ING4, HMGA1, TRAF6, CYLD, CYP2U1, SPP1

Column: mmc5.xlsx-TotalGO-Unnamed_545
Caption: Multimedia component 5
Genes (111): SIAH1, E2F6, ANXA2, CDX2, MALT1, NFYC, GRB10, MDM4, SLC11A2, ATR, CDK1, YES1, PMEPA1, MAP2K1, DAXX, MYC, XIAP, AMOT, CYP7B1, CAV1, KLHL5, HMGA2, MYB, CPEB2, SEL1L, RAD50, NEDD4L, SECISBP2, IL10, TGFBR1, MUC1, PEA15, INPP5J, TET3, GDF5, NLN, FBXO11, HSPA1B, MED13, PCNA, SNAI2, BMPR1A, SH2B1, TFAP2A, FCGR2B, CSNK1A1, PDCD10, SERPINH1, AXIN2, MTOR, ZBTB4, PTPN9, BMI1, ITCH, ECM1, FURIN, CDC7, LGALS9, ID1, KDM5B, THSD7A, TNF, BCL6, ELAVL1, YWHAZ, NF1, DYRK1A, FAS, DLL1, EDN1, IL17A, CREB1, LRRFIP1, RBBP8, XRCC2, JARID2, FOXO1, TNFSF13, HDAC1, PCGF2, FAF1, HIF3A, PAX6, MAP2K3, FGB, PRKCE, S100A9, TLR4, SELE, ATG4B, PAX3, RHOA, ESR2, FGA, FOXM1, BMPR2, RPS7, KDM2B, MACC1, STAT5A, NOVA1, ANAPC1, SP1, FGFR2, TRPS1, STK40, NCOA1, ULK1, DNAJB11, ZNF513, ESR1

Column: mmc5.xlsx-TotalGO-Unnamed_546
Caption: Multimedia component 5
Genes (109): SSX2IP, IFI27, EPHA2, ZNF28, EIF4G1, KLF4, IGF1, BMP7, PAM, MAP4K4, SLC33A1, HIF1A, FOS, SCAI, SULT1A1, ENG, RAB1A, BRCA2, MSC, TCF4, CHEK1, SMAD5, EYA1, SMAD1, BTK, WNK1, PPARA, HRAS, OTUD7B, NFATC2IP, CAV1, ROCK1, ETV1, GNA13, IRF9, RPL11, RHOA, FOXP3, MYLIP, BMAL1, HMGB1, NCOR2, RAB12, BUB1, RASSF2, MASTL, XPA, BMPR2, CPEB3, FGFR1, LEFTY2, KDM5B, BASP1, MCM3, JUN, SOCS1, IL10, TRPS1, TP53INP1, ADAMTS6, LGR4, CDK8, SRR, FZD6, POMC, CARD11, TSPAN1, CDH5, ATG12, HDGF, ESR2, SYK, XRCC5, TRADD, GRM4, RBBP8, SPDEF, UBE2I, EPHA5, SMURF1, ANXA1, GLUL, RELA, NR5A2, FBXO31, NR2E1, ADRB1, OTUB1, SLC26A3, MEN1, PDHA1, UBA7, TP73, ITGB1, HLA-G, RCAN1, CD40, BACH1, DNMT1, ATG16L1, INPP5D, PIK3CD, CDKN1A, FLOT2, TAX1BP1, BACE1, BMP2, TBCA, PRKAA1

Column: mmc5.xlsx-TotalGO-Unnamed_547
Caption: Multimedia component 5
Genes (108): SOX6, JMY, LLGL1, AKT2, RUNX3, IFNB1, BMPR2, ZNF248, CAPRIN1, LIN28A, KLF4, KDM2B, BMPR1A, PTK2B, TSPYL2, NR4A3, MMP9, PTPRF, BGLAP, SLC2A1, TBXA2R, ACVR1B, ATF3, DVL1, ZNF254, SKI, BRCA2, DUSP10, RNF43, KLF12, BMAL1, SRR, TGFBR2, PRKD1, SRCIN1, CD24, SMAD5, HRAS, HDAC8, SECISBP2, ZNF652, ERBIN, ESR1, IGFBP3, IFI27, HNRNPK, SIRT7, JARID2, E2F6, GCFC2, TAB2, MAGI2, PTGER4, ITPR1, ANXA2, PDE4B, E2F1, CISH, PRKCE, ATR, MAPK7, BMP7, RBFOX2, MCL1, CDC42, JAK1, PIAS3, RDX, TCF12, SMAD4, CXCR2, SOCS2, ZFPM2, TET2, MMP14, FOXO1, RBAK, MAP3K7, E2F5, AR, PSAP, FOXP3, CREB1, UQCRFS1, SHC1, CASP8, CDKN1C, COXFA4, GSK3B, CCR6, MAPK8, GNA13, BCL7A, GLI3, EIF4E, GATA3, NCOA1, SREBF1, BCL2L1, PDE7A, ZNF493, AGO1, GSTP1, PRP4K, CDKN1A, TACSTD2, PLAUR, JAK2

Column: mmc5.xlsx-TotalGO-Unnamed_548
Caption: Multimedia component 5
Genes (107): FLOT1, IKBKE, AR, SH3BGRL, EDN1, BID, NR1H4, CDC14A, IDH1, SHC1, HOXA1, UBR5, ICOSLG, TAB3, IMPDH2, BDNF, SMAD1, FOXO4, DYRK1A, MTA1, CDK1, VEZT, PCGF2, DAPK3, CTNNBIP1, TFRC, KIF26B, CTNND1, PKIA, CARD10, TRIM24, PSMG1, STK11, HDAC9, ITGB1, ABL1, XRCC5, CARD11, HNRNPK, SIRT6, CNR1, ATG4B, CDK8, PIK3CG, SDCBP2, RNF2, TLR7, POSTN, CRKL, SLIT3, GLI3, FOS, EZH2, BMPR1B, ETS1, CHD4, BCL2L11, ELF5, YWHAG, ZNF248, IRF7, EFNA3, COMMD1, FAF1, MTAP, MUC1, PPP1CC, FOXP1, TGFB2, NCOA1, CDH5, WNK1, ARFIP1, NPAS3, TGFBR1, CCR6, NEDD4L, RBL1, PRKCZ, SOX5, RELA, IRS2, RUNX2, HIF3A, PA2G4, PADI2, RAD52, ECM1, SLC26A3, CDC42, ESR2, FURIN, TGFBI, PTGS2, CXCL12, CAMK2D, CHEK1, TNFAIP3, PRKAA1, COXFA4, ACVR1B, PBX1, FOXO3, KBTBD2, LIN28B, CHRM1, CD40

Column: mmc5.xlsx-TotalGO-Unnamed_549
Caption: Multimedia component 5
Genes (107): CTNNB1, RELA, MORC3, SATB1, UGT2B17, ZNF217, FGA, FAF1, ADAR, JAK3, TNK2, ETS2, HSPA4, RND3, RBBP8, IL6, NAV3, ZNFX1, DAPK3, PCGF2, GLI3, PAK4, ZFPM2, LZTS1, TACC1, BMP7, CENPF, GDNF, CPEB2, PBX2, SRCIN1, UBQLN1, IFNB1, CXCL8, PSIP1, KDM3A, DNAJB11, IRF2, ARHGAP19, MECP2, ATG5, CAMK2D, NRAS, MRPS27, AXIN2, CYP8B1, ITPR1, NDRG2, SPIN1, SNCA, ABL1, SMAD4, HNRNPA1, FOXN3, TBK1, IL17A, XRCC2, RAC1, NLK, GDF5, PPP2R2A, HNF4G, PPP1R10, BNIP3L, FHIT, MYD88, CPEB3, BCL6, HSPG2, CLOCK, GPS1, TGIF2, FGFR2, TAX1BP1, ACSL4, DEK, PDE7A, NEDD4L, PRKAR1A, MAPK8, JAK2, HDAC1, BSG, HRAS, ACTR2, CCR6, PTP4A3, MAGI2, RNASEL, ANXA2, IGF2, CASP3, SP7, ALPK2, KLF12, EIF4G1, NR0B1, PAX6, CTNND1, RNF2, SFPQ, FOXO1, HUWE1, COPS8, CCL7, MPL, CCNE2

Column: mmc5.xlsx-TotalGO-Unnamed_550
Caption: Multimedia component 5
Genes (107): IGF2, ZNFX1, SPRED2, CYBB, COL5A2, ID1, BTK, ING5, OSBPL6, FOXO3, RBBP8, DAPK1, HLA-G, JMY, COL4A1, MORC3, HDAC9, MPL, HIF3A, IRF5, DPYSL2, FOXE1, SPRY4, PGR, YWHAG, TRAPPC2, TLR7, PDGFB, CRKL, MEF2A, PLXNB1, IGF1, BMPR1B, ACSL4, DRD1, RAB23, FOXP1, IRF7, ELF4, CDKN1A, BCL6, CARD10, PPM1D, DKK3, SDCBP2, DDR1, PTPN14, NEFL, TICAM2, YWHAZ, SEMA4D, MYLK, PRKAA1, ABCA1, RERE, RPS6KA4, HOXA9, TBCA, CDH5, NKX3-1, TRAF7, ARID1A, PTPN1, OTUB1, FGFR3, ESR1, ILF2, RARB, PPP1CC, IGF2BP2, ZFP36, SETD2, TP53INP1, TRPS1, PLAU, SPRY3, JAK2, CARHSP1, CISH, DAXX, AKT1, SLC33A1, TFAP2A, SCAI, TP73, SH3GL2, MAOA, PCNA, NCOR2, HIPK1, IL6R, PPP1R10, TP53BP2, PRDM1, CPEB2, BCL2, HPSE, HMGA1, SMARCA4, MTHFR, NR4A2, PCBP2, RUNX3, HDAC2, HIVEP2, RASAL2, POLE3

Column: mmc5.xlsx-TotalGO-Unnamed_551
Caption: Multimedia component 5
Genes (106): TDG, RELA, JMY, COL5A2, HADHB, TNKS2, RPL11, TNK2, FGA, UQCRFS1, LIN28A, CAMK2G, BACH1, HNRNPA1, CARHSP1, VIM, CCNG1, RAD50, ABL2, ATF3, TP73, LCORL, ITGB3, SRC, FOXC1, BRCA1, MYCBP, TLR7, MTSS1, ATG7, PPIC, CIT, PTGER4, DNMT1, CDKN1A, OSTF1, CRTC1, TGFBR1, MAP4K4, CYLD, YBX1, FHIT, KLF11, CXCL12, CCDC88A, HSPA8, DOCK4, CDC7, OTUB1, RUNX3, TAF9B, RAN, FOXP1, ACTB, CNR1, CCL5, CD8A, MAP3K14, ITGB1, VLDLR, SLC2A4, BECN1, PRKCD, TNF, PTCH1, NRP2, ZFPM2, ARIH2, ARNT, MUC1, ROS1, MICA, GDNF, TCF4, FGFR2, CCR6, POLR1H, RHOA, ESRRA, PROP1, TSPYL2, BMAL1, FASLG, ILK, GNAI3, BMI1, TREM2, TERT, KDM3A, BRCA2, ANXA1, IRS2, PRKCZ, LGR4, COPS8, NAA10, FAF1, IL17A, TTF1, INPP5D, PRDX6, TET3, FOXP3, PROX1, MAGI2, FGFR3

Column: mmc5.xlsx-TotalGO-Unnamed_552
Caption: Multimedia component 5
Genes (107): KDM5B, SPRY2, KDM3A, HOMEZ, TAX1BP1, HNRNPK, KDM2A, IRF4, TNIP2, PBX1, PDGFA, SMAD3, SATB2, NR1H4, PADI2, SLC22A7, PRDX6, FGFR2, PA2G4, CHRM1, PRMT5, FAF1, FOXE1, BCL6, CREB1, ESR1, TCL1A, BMP2, PSAP, NFIB, GSTP1, ZEB2, MED13, POU2F1, TAF9B, APAF1, NTN4, CALCR, GATA3, COL4A2, BMPR2, SUFU, ING4, BCL11A, SMC1A, PIAS3, GPNMB, MYB, ATR, UBE2C, BACH1, PTPN9, GRB2, PPP2R1B, TICAM2, KCMF1, DCUN1D2, IFNB1, SOX6, RPTOR, NKX3-1, CXCL8, THRB, HIPK1, TP53INP1, BMP7, FCGR2B, SPIN1, HPSE, AGTR1, CDC7, RDX, TGFBR1, MAGEA2, E2F2, MAP2K3, CDKN2A, SNAI2, MACC1, LPL, IL12A, NLK, RAB13, IGF2BP2, LATS2, MEF2A, IL13RA1, RHOA, LIN28B, LASP1, BCL7A, WWP1, RBL1, PPM1K, MXI1, KDM2B, IL10, ERBB4, CYBB, FOXO4, SKI, HDAC6, ENG, MUC1, CRKL, FGFR1, INSIG1

Column: mmc5.xlsx-TotalGO-Unnamed_553
Caption: Multimedia component 5
Genes (102): LOXL2, KMT5A, ZFPM2, RAX, ESR2, ILK, SDC4, EDN1, FGFR1, MACC1, RELA, MASTL, NLN, EMSY, SLC34A2, MYB, DYRK2, STOML2, SH2B1, ELAVL1, PIK3R1, KLF4, SND1, LCORL, TLE4, ADCY6, IFIT2, TCF7, MALT1, NR5A2, HTR1B, GLI3, MECP2, IRF4, MRGPRF, BAMBI, MAP3K9, SOX6, UBA7, ADAM9, MEF2A, BRPF3, CARD11, TOB2, G3BP2, DDIT4, ALOX5, STMN1, XPA, INPP5D, CDKN2A, SPRY4, MAP3K12, DKK1, RBFOX2, TAX1BP1, BCL2, PPM1D, TXNIP, MTPN, RAN, JUNB, ATG7, BMAL1, IMPDH1, HNF4G, TCF21, ATF3, CTNNB1, CHEK1, DVL1, PRKAR1A, FZD6, SMARCD1, TNFSF11, PIK3CD, ERN1, AGO1, MAGEA2, HSPA4, PPARA, NCOR2, RAD50, UGT2B15, ANAPC16, PRKCZ, FBN1, BTK, SETD2, GNA13, TGM2, GNAI3, INPP5A, SLC2A1, SYK, CXCL8, SOX2, TOPORS, TRIM32, BRCA1, FOXG1, FOXM1

Column: mmc5.xlsx-TotalGO-Unnamed_554
Caption: Multimedia component 5
Genes (104): AGO4, ETS2, SUFU, ZFPM2, SFRP4, TAB2, CDKN1C, NABP1, DAXX, PKIA, PTK2B, HIF3A, FUT8, FANCA, SPRY3, HSPA1B, TRIM24, HTR3E, CBR4, IRAK1, HAS2, CREB5, RPS7, FLI1, CYBB, KIF26B, CCL20, NR1H4, CCR6, FOSL1, BMI1, BRCA1, NPTX1, CTNNB1, ID1, OTUD7B, SOX6, WT1, ST3GAL1, SECISBP2, TAB3, MUC1, CCN2, CXCR4, TLR7, RET, ARID2, ERBB4, TLR4, KLF12, VLDLR, RXRA, TOMM20, AR, PLAU, ZEB2, PDCD10, HMGB1, LAMP1, UHRF1, TCF7, PTEN, TSPYL2, NRF1, REST, HDAC9, SPP1, THRB, CAPRIN1, TWF1, TRIM71, FOXO1, AGTR1, PDGFA, MSC, ING4, NR4A2, CCNF, MYO1D, BNIP3, YWHAZ, PTK2, CDX2, BCL6, MCM8, RELA, CRTC1, PPM1D, MAPK9, IL6, TCF4, TGFBI, ROCK1, MYD88, GNAI1, MYLIP, SMARCA4, CARM1, ATF6, CDKN1A, TET3, TCF12, FKBP1B, BASP1

Column: mmc5.xlsx-TotalGO-Unnamed_555
Caption: Multimedia component 5
Genes (105): PPARA, THSD7A, IL10, COPS5, TP53INP1, ANAPC1, NTRK3, ATG4B, NR1I2, CHD9, DEDD, TFEB, PTGS2, ZBTB4, TRAPPC2, RAB1B, RUNX3, IDH1, GDNF, MTPN, IRF7, IGFBP3, TRIM24, RPL11, SNAI2, NEO1, AGTR1, H2AX, PEA15, PTK2B, PAX6, KLF11, BMP2, COL4A1, ITGA6, PRKG1, ESRRA, SND1, ULK1, CDK1, NAIP, ADAM9, PDE7A, S100A8, HAS2, DEFB4A, AMOT, NDRG2, FAS, NCOR2, ALK, PKIA, PPIC, SYK, SEMA4D, FOXM1, PRKD1, BMAL1, TGFBR1, DAPK1, SOD3, LLGL1, ERN1, JPH2, HIF3A, RAB1A, RAB11FIP1, VAV3, PCNA, MAP2K3, PADI2, PTBP3, FOXP3, CXCR2, TP73, ANO1, MYC, MECP2, PICALM, JAK1, ZNF254, ZFP36, TFAP2A, ITGB1, CYP11B2, E2F1, BRMS1, HUWE1, RBBP4, PTPN2, ILK, PSIP1, ERCC2, POR, NR4A2, EGLN1, ANXA1, COL4A2, ADAMTS6, MAP3K9, NR0B1, INSIG1, CTNND1, HNF4G, BCL6

Column: mmc5.xlsx-TotalGO-Unnamed_556
Caption: Multimedia component 5
Genes (107): CHEK1, DHFR, HOXA1, UBR5, KDM2B, STAT5A, ILF3, RASGRP1, BRCA2, SNAI2, EIF4G1, SOCS4, IMPDH2, FOXO3, ARHGAP5, HRAS, FHIT, PIM1, POR, DUSP10, CDK8, NLK, HUWE1, NDRG2, BMPR2, HDGF, RET, MAP2K3, CDC42, PBX2, IL6, EYA1, ZFPM2, RAB1A, NCKAP1, LRRFIP1, JMY, CCND3, CUL5, S100A9, MEF2C, IGF2, RAB11FIP2, HMGB1, BTRC, KLF11, LIN28A, DVL1, NFATC2IP, RPTOR, ARHGAP12, ATF3, LOXL2, IRS2, EZH2, BMAL1, LGR4, CAV1, CDC27, PEA15, MED13, GLUL, MAOA, TOPORS, CDC7, LIMK1, INSIG1, MAGEA3, NCOA3, ABCC1, IRF9, FGFR2, DKK3, BRMS1, MTA1, RAB12, CASR, SKI, HNF4G, PCNA, UBE2I, CHD4, RELA, NFAT5, MRE11, ACTR2, CXCR4, RBFOX2, ELN, UCP2, NKIRAS2, SECISBP2, RND3, L1CAM, NKX3-1, ADAM9, IGFBP3, NCOA1, AKT1, IL12A, RAD23B, FLOT1, PAX6, RNF2, NCAM1, IRF2, RCAN1

Column: mmc5.xlsx-TotalGO-Unnamed_557
Caption: Multimedia component 5
Genes (105): RET, HIVEP2, FAF1, WNK1, FOXC1, GSK3B, SOCS6, COL4A1, HDGF, HMGA2, RELA, E2F1, DAPK1, DOCK4, IRF9, ADAR, RBBP8, ITGB3, RASSF1, FOXN3, ANXA2, CARHSP1, GDF5, TREM2, FGFR1, SRR, CDC25A, JAK2, PIM3, NR1H3, SPIN1, JUNB, PRKCZ, SLIT3, CHUK, NR2E1, CDKN1A, DKK3, TRAPPC2, VGLL4, SREBF1, NEDD4L, PTTG1, HNF4A, SFRP4, NRF1, TGFB2, CTNNBIP1, PTPN11, TXNIP, CREB1, DDIT4, TAB3, PPARA, TACC1, CCNE2, UBQLN1, ITCH, TSPAN14, SEMA4D, HOXA1, FANCA, HMGB1, KLF4, FOXE1, BCL6, NR3C2, EIF4A2, PTBP3, FAS, LIN28B, STAT1, INTS6, TGFBR2, ITGA6, LATS2, GATA3, MMP14, MEF2C, RAB23, IDH1, FOXO3, IFNB1, RXRA, KMT5A, ANG, RBAK, UGT2B17, RPTOR, BTRC, NFYC, HDAC8, SDC1, AKT1, CEP83, TSPAN1, ID1, AKT2, CISH, LGALS9, CASR, PDGFC, TP73, CRTC1, BSG

Column: mmc5.xlsx-TotalGO-Unnamed_558
Caption: Multimedia component 5
Genes (105): CPEB1, PMEPA1, CBR4, PTPN11, BMPR1A, ZEB1, RAB27A, CENPF, NFKBIB, PDE7A, EPHA5, ING5, BCL2, VEZT, TBC1D14, IL10, ATF4, CYP7B1, BBC3, HOXB3, BCL6, CDC7, BRCA1, FOXO1, JAK3, BMAL1, PRKCZ, NFIB, TFAM, SFPQ, NCOA1, MAP3K5, ETV1, ZNF28, TNK2, AR, PTK2B, NTRK3, EDN1, POR, TCF12, SGPL1, FOXN3, HDAC2, PTPRD, PADI2, TLE4, CARHSP1, FAS, NPTX1, MCL1, FBXO11, HIF1A, E2F1, FASLG, CTNNB1, BCL2L11, FOXP3, ITGB3, NPAS3, SMAD4, ACSL1, SLC2A1, BNIP3, CARD11, STK11, ERCC2, PRKAA1, ID1, THRB, MAP2K3, WDR37, IRS2, MAPK8, MECP2, LDLR, DAPK1, RPS6KA4, DDIT4, PTK2, TNF, GPNMB, RAD51, HSF2, RUNX3, NR0B1, DAXX, RFX6, IER2, SRC, MAP2K7, PAX3, UBE2I, COXFA4, KLF12, TNFSF13, CCR6, COMMD1, HELLS, FMR1, CCL7, ARID1A, MCC, TACC3, ZNF561

Column: mmc5.xlsx-TotalGO-Unnamed_559
Caption: Multimedia component 5
Genes (101): SETD2, CYBB, HOXA9, HSPG2, PICALM, CREG1, SOCS2, NF1, POMC, PSMD9, LDLR, ZBTB4, IL6, ESR1, DEFB4A, RAB14, RAB1A, BCL2, FGFR1, MTHFR, SMAD1, BMAL1, HDAC6, CDK8, GPNMB, IRF7, ZEB2, GNAI2, PPP1CC, SPIN1, MTSS1, PTP4A3, CAMK2D, FOXP3, NEO1, NLK, FHIT, FBXO31, FGFR2, TNFSF13, ROBO1, PCNA, CD40, SLC26A3, TRIM71, PTPN14, ILK, FOXO3, LRRFIP1, CCN1, YOD1, RAC1, E2F5, HIF3A, NR4A2, MAGI2, IKBKB, PPP2R2A, XRCC5, RASSF2, SLC2A4, TCF21, TCF4, CXCL12, HLA-G, COPS6, MTNAP1, CYLD, IRF4, SREBF1, AGTR1, IRF5, C1QTNF9, SMARCA4, DMAC2L, ARHGAP12, TFAP2A, PKN2, FGG, SAPCD2, NPNT, INPP5F, FLOT1, CASP8AP2, FBN2, THRB, UGT2B15, NR2E1, TGFBI, STAT1, GPC3, PSIP1, HMGB1, BACH1, RPL11, CDKN1A, ENG, ADAR, ECM1, BAMBI, DEK

Column: mmc5.xlsx-TotalGO-Unnamed_560
Caption: Multimedia component 5
Genes (102): MACC1, BMI1, CSNK1A1, CDC7, PIM1, BRCA2, CLOCK, BRD7, GSTP1, ADAM9, NPAS3, SATB1, ESR2, KDM3A, KPNA4, ALK, FOXO1, INPP5D, BMPR2, TP73, SEMA4D, LDOC1, ILK, PDLIM7, SMC1A, ESRRA, KDM2A, BRMS1, ZNF493, DKK1, MAPK7, SPRED2, ZFP36, STAT5A, MMP9, BCL10, BMP7, ZFPM2, MECP2, SOX5, ING4, PGR, PMEPA1, CXCR4, CDKN2A, PCBP2, HNRNPA1, CRTC1, VLDLR, PTK2, MCL1, HSPA1B, RBFOX2, ACSL4, MED13, BNIP3, ZEB2, COL5A2, ARHGAP5, MTOR, HLA-G, IRF2, JAK3, PBX1, PTHLH, SEL1L, AKT2, ANXA2, CDX2, NKIRAS2, KMT5A, ATG5, IRF7, TNIP2, MAF, RAD50, TNFAIP3, E2F1, HNRNPK, FOXO3, MASTL, LGR4, GLUL, CRKL, GREM1, HNRNPD, NPNT, NLK, RARB, SNAI2, TXNIP, JAK2, EPHA2, HIPK3, ERBIN, HOXA9, PROX1, ACTB, ATF6, NKX3-1, ZEB1, MTTP

Column: mmc5.xlsx-TotalGO-Unnamed_561
Caption: Multimedia component 5
Genes (103): CXCL2, ELF5, FGFR3, JAK3, PDGFC, MYCBP, IGF2, BMP2, ARIH2, ING4, TRAF6, SKI, NR1I2, MAP4K4, SCAI, GCSAM, TLE4, XPA, ZNF83, MAP2K3, PTCH1, YWHAZ, CCN2, SYK, MEPE, GATA3, ADAM12, SATB1, TLR4, RAC1, STAT5A, KLF4, DHFR, CCR6, HADHB, RCAN1, COPS8, SNAI2, LOXL2, ID1, SMARCA4, PRKAA1, IFT88, HPSE, HOMEZ, POLD1, PIK3R1, CASP8, SH2B1, TNFSF11, RAB1A, PPM1A, SLC26A3, BCL10, VEGFA, PRKACB, ECM1, MCM8, MEN1, MMP14, DAB2, ANXA2, DET1, OLR1, DTL, DMTF1, CDKN1A, TRADD, ADRB1, GRB10, SETD2, CARD11, SOCS6, MICA, PAX3, RHOA, TFAP2A, BDNF, NCOA1, DNMT1, SMAD5, PCGF2, FZD5, SH3PXD2A, KLK6, OTUD7B, FGFR1, PTTG1, RAD51, FOXC1, CDC25A, LATS2, BRCA1, CD8A, INPP5F, ABL1, RAB24, GPS1, KMT5A, TET3, ANXA1, TNK2, DYRK2

Column: mmc5.xlsx-TotalGO-Unnamed_562
Caption: Multimedia component 5
Genes (105): PRKCZ, CREB1, JARID2, PURA, MPL, IGF2, DIRAS3, ABL2, DAPK3, NFYC, TAF9B, ANXA1, ITGB1, MSC, TAGLN2, ATR, EDN1, NFIB, ALK, PRKCD, CD151, BRMS1, PTP4A1, MAGI2, RAC1, PRKAA1, MRPL18, DYRK1A, FOXP3, ERBB4, BMI1, ZNF561, RASSF5, NEFL, AR, COL3A1, UPF2, MAPK9, IKBKB, PRP4K, MTOR, CDC27, CDKN1A, ANXA2, TLR7, CDH5, LIMK1, CREB5, DVL1, ZFP36, IMPDH1, TRIM71, LIN28A, YAP1, KDM3A, CASR, TSPYL2, COMMD1, RELA, HECTD2, IRF9, NR1H3, ACSL1, MED13, CYLD, CALCR, HRAS, S100A9, BRCA2, TMEM64, RYR3, HDAC9, MAP3K7, ESRRA, BRD7, XRCC5, RXRA, HOXB3, MEF2A, SMURF1, TICAM2, CASP3, PRKDC, ELAVL1, SECISBP2, HDAC8, SLC34A2, SOX2, KDM2B, FBN1, HMGA1, ATG5, GRB10, RAD52, SNAI2, RAB1A, NR0B1, UBE2C, COL10A1, BCL2, OSBPL6, NCOR2, TET3, DPYSL2, E2F6

Column: mmc5.xlsx-TotalGO-Unnamed_563
Caption: Multimedia component 5
Genes (106): FLI1, RBAK, SMARCA4, PCNA, FYRD1, COPS5, ARNT, SOX6, MAGI2, ATG7, WNK1, PIK3R1, SIRT6, G3BP2, HMGA2, CYBB, TRIM32, NCOA1, SPHK1, YES1, CEMIP2, MAP3K14, LLGL1, ERCC2, PRDM1, TAB3, KDM2B, MYB, RHOA, CYLD, DMAC2L, KREMEN2, SLITRK1, MAGEA3, CNR1, FOXO1, ZNF28, ZFPM2, ABCA1, YBX1, EIF4E, CPEB1, ANG, FLOT1, HMGB1, PBRM1, CSF1, PADI2, FANCA, KSR1, POR, PTK2B, ROBO1, COPS6, IFNB1, CRKL, FOXM1, SPRED2, ZNF493, RAB23, PRKAA1, GADD45A, CLTC, MDM4, ESRRA, RYR3, CLOCK, SMN1, HNRNPA3, FGFR1, CREB1, MYO1D, ESR2, BCL6, CHEK1, OTUB1, DMTF1, ARHGEF2, PPARA, CDK8, DHFR, IRS2, SMAD3, ELF4, DYRK1A, IRF9, SETD2, BGLAP, FGFRL1, STOML2, PRKACB, SRC, SLC2A1, IRF4, FZD5, SHC1, IL17A, VLDLR, PTBP3, CDK19, TERT, PLAG1, ALK, TCF4, UPF2, SLC31A1

Column: mmc5.xlsx-TotalGO-Unnamed_564
Caption: Multimedia component 5
Genes (105): PROP1, TNFRSF11A, MBNL3, TRAPPC2, GDNF, HIF1A, FUT4, DPYSL2, GATA3, PTPN9, MYADM, KDM2B, GOLT1A, ADAMTS9, PCNA, EIF3A, TGFBI, FANCA, LATS2, PTPRF, COPS8, ROBO1, EFNA3, RAB14, CYP2U1, BRMS1, MYLIP, AKT2, TGFBR1, CDC40, RBFOX2, SATB2, CRKL, CARD11, HIPK3, NCOA1, SIX2, SMAD4, NR1H3, TFAP2A, MYO10, HNF4G, RELA, SPIN1, IMPDH2, TCF7, KSR1, PRKCD, RBAK, CASP8AP2, ULK1, FOXO4, LPL, KDM5B, SMARCD1, SPRED2, RAD23B, UBQLN1, FOXO3, CDX2, PSIP1, ATF3, MAPK9, BNIP3L, CEP83, EIF4G1, SMURF1, HSPA1B, CHEK1, ERN1, E2F1, RBBP8, CARM1, ETS1, MRPS27, TNFSF11, FRAT1, SNCA, ERCC2, UHRF1, MAGI2, AURKB, LZTS1, UBR5, CXCR4, ATF4, SPRY2, EYA1, MT-CO2, GSTP1, IL17A, PPARA, P4HB, NFYC, GRB2, BMP2, SERPINH1, BMAL1, IDH1, NRAS, SND1, ARIH2, SDC4, FKBP5, E2F5

Column: mmc5.xlsx-TotalGO-Unnamed_565
Caption: Multimedia component 5
Genes (105): TCF12, NR2E1, DACT3, PRKAR1A, TERT, NR3C2, CPEB1, MCC, CYP11B2, ADAR, NKX3-1, THRB, DICER1, MYC, TFEB, BRCA2, ZNF254, PTMS, CTNND1, MSLN, ZNF28, NET1, SLITRK1, CARD10, DEK, FASN, NFIA, NR5A2, BCL6, TRIM24, CARD11, PDGFC, DVL1, NSD3, FGG, DKK1, DHFR, UBE2C, BCL2, PSMD9, CRKL, JAK1, RCAN1, BTK, CROT, XRCC5, RAB5B, EFEMP2, BMPR1B, CNR1, ARHGEF2, FYRD1, DMD, FXN, ERN1, ETS1, COL4A1, CLOCK, MASTL, NFATC2IP, ROCK1, WWC1, TP53INP1, DNAJA4, COPS8, CUL2, CTNNB1, JAK2, ARIH2, TACC1, RERE, SPP1, ITGA6, MEF2A, BCAR1, MECP2, ANXA2, PPP2R1B, TLE4, PLAU, PAK4, SMAD1, CTNNBIP1, ELAVL1, MYADM, XIAP, FGFR1, RAB24, FOXO1, TNFSF11, SEMA4D, AKT2, UBA7, HDAC2, PPP1CC, JAK3, ONECUT2, GDF5, HIPK1, PDE7A, TSPYL2, RNF123, LGR4, TLR7, SOX5

Column: mmc5.xlsx-TotalGO-Unnamed_566
Caption: Multimedia component 5
Genes (104): CDC14A, COL3A1, NABP1, PAX3, ALOX5, PADI2, GNAI3, RBBP8, FHIT, CASP8AP2, IKBKB, MUC1, WWC1, HOXB3, IRS1, NF1, MYLK, VLDLR, ZNF493, TAB3, MCL1, E2F5, PRKAA1, ACSL1, DEK, SMAD5, LAMP1, YAP1, ILK, ADCY6, GSTP1, ATG7, TFAP2A, TGFBR2, MRE11, IL6R, PTBP3, OLR1, MTHFR, ZFP36, HMGA1, PSIP1, BMAL1, NAIP, GRB10, GPS1, TDG, MAP3K1, SYNCRIP, E2F6, GIT1, SEL1L, ESRRA, HNRNPA1, GSK3B, QKI, RAN, FOXO3, STOML2, WEE1, LPL, CCDC88A, SATB1, PAK2, IFNB1, TAB2, TRAPPC2, JUN, IRF7, SAPCD2, HUWE1, COPS8, FOSL1, LGALS9, STMN1, TRIM71, DNMT3B, AGTR1, DACT3, SLC33A1, CHD4, PIK3CD, ID1, SRGAP1, NR4A2, DHFR, ATF3, FOXC1, JAK3, CYLD, SPRY2, HOXA1, STK4, TLR4, SPIN1, HMGA2, RUNX3, ITCH, ING5, TBXA2R, RAB1A, GATA3, PPARA, MEF2A

Column: mmc5.xlsx-TotalGO-Unnamed_567
Caption: Multimedia component 5
Genes (103): ADAM9, RHOA, IRF7, DAXX, HMGA1, ABCC1, BRCA2, CDC7, SOCS2, MAP3K5, MEN1, NKX3-1, MASTL, TRPS1, GPS1, ANO1, KLF12, NFIB, MRGPRF, HSPA8, CTNNBIP1, SUFU, IL13, RAB23, ROS1, PRDM1, PDE7A, NRP2, KREMEN2, DMD, CDK8, SIAH1, FOXP3, SMARCA4, RASSF1, UBR5, NTF3, MYLIP, BMI1, ROCK1, ATG7, ERBIN, RUNX3, CREB1, MYCBP, ALK, FOXN3, CRTC1, RNF2, ADAMTS9, REST, SNAI2, MEF2A, GREM1, TRAK1, LIN28B, SOX5, PAX6, VAMP2, TTK, HERC4, ACVR1B, EPHA2, MAGEA3, PRKG1, TDG, MTSS1, KDM3A, TP53BP2, UHRF1, CIT, SFRP4, CYLD, NR0B1, PDGFA, DPYSL2, BAMBI, BACH1, CRKL, PRKD1, RAB1B, ZBTB11, TACSTD2, RECK, XRCC5, CCN5, IGF2BP2, PIAS3, MAOA, BECN1, PRDX6, NCOA1, BRAP, EDN1, BCL11A, TNFSF11, EIF4G1, NLK, STK11, SLC16A1, GRB2, WWP1, NR1H4

Column: mmc5.xlsx-TotalGO-Unnamed_568
Caption: Multimedia component 5
Genes (102): RUNX2, RAB13, HSPA1B, PDGFA, PER1, SFPQ, ACTR2, SMC1A, TET2, SIX2, PIK3CD, PRKAR1A, MTA1, SATB2, QKI, KMT5A, PTPN2, AKT1, ID1, TOPORS, PAX6, DYRK2, GNAI3, ILF3, EIF4A2, BRCA1, SETD2, CASP8, TRAPPC2, FOSL1, RASSF2, IL32, PPP2R2A, ANXA1, CDC42, PTHLH, MN1, SLC31A1, TLR7, HNRNPK, CCNE2, TGM2, ELAVL1, PIK3CG, HOXB3, TNFAIP3, RAB11FIP2, RXRA, COPS8, TNFSF13, MAP2K3, PDCD10, IL10, RNASEL, BMF, SOX5, MYLIP, BMPR2, LZTS1, DDR1, BRMS1, MYC, SIRT6, IRF9, PRKCH, ZNF254, NAIP, MEF2C, FOXO3, JPH2, ETS1, BMP7, BACH1, CHEK1, ATG7, GNA13, FGFR1, EIF3A, ABCC1, SATB1, HIF3A, HTR1B, RASGRP1, MYCBP, GRB2, LCORL, CCL5, FOXG1, TBXA2R, CTNNB1, PCNA, VEGFA, LOXL2, IRF4, FOXC1, MED13, MTPN, TERT, CDK1, PIAS3, PRDX6, CDKN2A

Column: mmc5.xlsx-TotalGO-Unnamed_569
Caption: Multimedia component 5
Genes (104): TNF, RPS7, IL6, XRCC2, PTK2B, BSG, KDM2B, TBC1D14, PGR, LGR4, TP73, PRKCB, FLOT1, ROCK1, KDM3A, AGTR1, HDAC2, ZNF248, TET3, DAPK3, FOXO1, IFT88, HECTD2, HIVEP2, RBFOX2, TET2, IRAK1, MED13, FUT8, MECP2, CCND3, MCM3, NRF1, UCP2, SND1, MRGPRF, CLU, ERN1, ZNF217, PSIP1, BCL2L11, SNX6, UBR5, TRAF6, KLF6, DHFR, PPP2R5E, RAD52, NCOR2, ANK2, HMGB1, LGALS9, NFIB, CDKN1A, TCF4, TCF12, PRKAR1A, BRCA1, ILF3, TDG, RAB1B, CHD9, GDF5, KLF4, ERCC2, NR1H3, ABL2, FASN, YAP1, CASP7, MTPN, MACC1, JAK2, IRF5, CHD4, CDC42, MAPK9, NR4A2, FKBP1B, SUFU, DYRK2, BNIP3, ERBB4, ISCU, SPRY1, PTPN11, HIF3A, EGLN1, PDGFA, MEF2A, VGLL4, BMF, TLR7, YOD1, REPIN1, RET, FOXP3, PDCD10, SIVA1, TRIM71, MAP4K4, SYK, FGFR1, HMGA1

Column: mmc5.xlsx-TotalGO-Unnamed_570
Caption: Multimedia component 5
Genes (104): TREM2, UBQLN1, FOSL1, NPNT, FBXO8, VAV3, VLDLR, GATA3, ALOX5, FOXM1, RORC, RPS6KA4, WWC1, TFAP2A, BMPR1B, IRS2, DLL1, TYMS, BMF, RASSF1, RASGRP1, NRF1, PICALM, HADHB, PCDH9, SMN1, NKX3-1, NR4A3, DAPK3, ATG16L1, ATR, CCR6, IKBKB, BECN1, FAS, GRM7, CASR, CPEB1, NFAT5, NEDD4L, PHF14, HTR1B, TCF4, MAP3K7, ESRRA, BDNF, CLTC, MTDH, RASAL2, SLITRK1, SKI, UGT2B15, ANAPC1, CDX2, NET1, BCL2L11, IRF4, IRS1, CCNG1, MECP2, AR, ETV1, ADAM12, RHOA, HNRNPK, FHIT, AGTR1, S1PR1, HNF4A, ERN1, SULT1A1, SP1, ALK, E2F1, PCBP2, SETD2, NTRK3, TNFSF11, ACTB, POMC, SMARCA4, GLI3, SIRPA, UBE2A, IRF7, HDAC2, ZNRF3, RELA, PDCD10, PIAS3, RET, CCN1, ADAM9, SOX2, ATG7, CYP7B1, PTPN1, ARNT, ERBB4, MAPK9, CREB1, DICER1, NTF3, ESR1

Column: mmc5.xlsx-TotalGO-Unnamed_571
Caption: Multimedia component 5
Genes (102): ADAM9, PMEPA1, FOXC1, ANO1, PDGFA, RDX, FAS, RAB1B, CCNG2, HOMEZ, BRCA2, MYO1D, RECK, PTK2, TNKS2, WWP1, UBE2I, LEFTY2, EDN1, FOXM1, BTRC, SGPL1, SATB2, ROBO1, INSIG1, CEBPB, UHRF1, LOXL2, NCOR2, RAB23, POMC, IRF2, BMPR2, IRAK1, NABP1, IGF2BP2, TMEM64, TTF1, FBXO31, FOXO3, YWHAZ, FASLG, GCSAM, FCGR2B, NCKAP1, LASP1, JAK3, ABCA1, ESR1, IFT38, CHEK1, CDH5, SNCA, FBXO8, PRKCZ, SP7, SPRY2, NFKBIB, RCAN1, CTNND1, PSIP1, CAV1, PCGF2, TRAF6, S100A8, MAPK8, DRD1, RAD23B, EYA1, E2F2, SOCS1, SATB1, UBQLN1, CXCR6, CPEB2, MED13, BRMS1, PPP1R10, HIF1A, ANK2, FMOD, PIAS3, MAF, TET3, BMAL1, BMPR1B, IL13, DNMT1, SPIN1, PICALM, IKBKB, IL34, INTS6, SYCP1, COL5A1, CDX2, NCOA1, AKT2, CDC42, HRAS, TNFSF11, CASP8AP2

Column: mmc5.xlsx-TotalGO-Unnamed_572
Caption: Multimedia component 5
Genes (103): FOXO1, RHOA, RBBP8, BTRC, CHUK, FXN, CPEB3, SCO2, ULK1, IGFBP3, PIK3R1, BMP2, MATR3, MPPED2, PPM1A, IGF2, IFNB1, IKBKE, ZNFX1, HSPA8, EGLN1, PAX6, CREB1, HOXD8, MCC, CASR, RASGRP1, GPS1, STAT5A, GREM1, CCL7, FBN1, ANP32A, RDX, MPRIP, RHOBTB1, PBX1, TRIM32, S100A9, HIPK1, HPSE, COL5A2, DUSP10, NET1, SPRY4, ENG, MAPK7, BMI1, SOCS6, WEE1, PTPRF, SLC16A1, TCF12, SREBF1, NKX3-1, OTUB1, DRD1, PDGFC, FEN1, SERPINH1, ELAVL1, SFPQ, IL13RA1, POU2F1, ISCU, SND1, PTBP3, TP53INP1, DHFR, GPC3, CD44, RXRA, CTNND1, UBE2I, GNAI2, POMC, JAK1, PPP1R10, BTK, IRF2, TNFSF13B, HDAC6, PTTG1, NEDD4L, ERN1, RET, FZD6, MYC, SIRT7, NFIB, PTEN, AR, CREB5, MTPN, PRKCB, E2F6, ACTR2, FANCA, LCORL, ANXA2, CARD10, EYA1, SRR

Column: mmc5.xlsx-TotalGO-Unnamed_573
Caption: Multimedia component 5
Genes (103): IFIT2, MAP2K7, NFYC, ID1, CDK8, RELA, PRKAA1, PTTG1, NABP1, FOXP1, HOXA1, FMOD, AMOT, POLD1, TCF21, PLAG1, KPNA4, GLI3, HSPG2, FKBP5, COPS5, FAS, ROBO1, PCBP1, IER2, RUNX3, BRD7, ELF5, ANXA1, IRF5, SAPCD2, FOXC1, CRTC1, S1PR1, TFAP2A, NR2E1, GRM4, TGFB2, TLE4, NAIP, FBN2, DR1, GPC3, JMY, AGO1, CHEK1, IRF4, COL10A1, APOA5, RHOA, SYNCRIP, TNF, SRGAP1, INTS6, TLR7, RAD51, PSMG1, STAT1, RAD50, ERCC2, DVL1, POR, CIT, EIF4G1, TFRC, BRAP, UBE2N, PPARA, TGFBR1, JARID2, PIK3CD, CCL20, CYP7B1, RBBP8, IL34, CDKN2A, NFATC2IP, SREBF1, IFI27, FMR1, GNAI1, CREBZF, TP73, NRF1, ATF3, HNRNPD, ILF3, HELLS, ITCH, NF1, SMAD5, ZFPM2, TRAPPC2, CCDC88A, PDLIM7, FBXO11, COXFA4, MORC3, GNA13, CYLD, DLL1, VEGFA, HDAC9

Column: mmc5.xlsx-TotalGO-Unnamed_574
Caption: Multimedia component 5
Genes (104): TCF12, RELA, BMPR1A, RET, SPRY2, SERPINB9, IKBKB, SH3PXD2A, FURIN, ANO1, RAD23B, CASP3, CXCL10, CD44, YWHAZ, TBK1, BCL11A, XPA, LDHA, KDM3A, CTNNB1, BCL6, DAB2, SLC2A1, NFIB, TPM1, DVL1, MAP2K3, CCR6, ACVR1B, PROS1, PAX6, FBXO31, ZNF28, VGLL4, RAX, BCL2L11, CIAPIN1, NR1H3, DUSP10, MCL1, LZTS1, PKN2, PDE7A, FOXN3, ABCA1, FGFR1, MAGEA2, SUZ12, CRIP2, GNA13, BCL2, SATB2, SOCS2, PRKCD, ATF6, ZEB1, GDNF, TAB3, BRCA2, TFEB, ACTB, LRIF1, MAGI2, JAK2, CENPF, FAF1, FOXP3, ISCU, CAMK2D, LRRFIP1, DAPK3, BRCA1, ETS2, CCN1, MYO10, UHRF1, TRIM71, ROBO1, CUL2, RUNX3, HELLS, CEBPB, CDKN1A, WNK1, NPAS3, BACH1, AGO4, JAK1, BRD7, SKI, BMI1, CARM1, GSK3B, RECK, CDC7, GRB2, HDAC9, PTEN, FMR1, CDX2, CSF1, TRAF6, UBE2I
